Source: Rummagene, which extracts columns of genes from supplementary tables. Genes are given as human symbols even where the study used another organism, and not in the table's order.

Genes (37): ADCY9, AGAP1, ARAP3, ARID1B, CISH, CORO7, CUEDC1, FAM110A, FLT1, GATA2, GDF10, GDF3, GSE1, HLF, HOXA3, HOXB3, KCTD1, LTBP3, MDGA1, MN1, NRG1, PCDHGB6, RAI1, RAPGEF3, RASSF4, REPS1, RPS4Y2, RUNX3, SCUBE3, STAP2, TCF7, TMEM215, TMEM51, TRIM47, TSHZ2, ZFHX3, ZFPM1
Column: v1.xml-Table_1-Gene_Symbol

Paper: PMC4518555
